Source: Rummagene, which extracts columns of genes from supplementary tables. Genes are given as human symbols even where the study used another organism, and not in the table's order.

Genes (9): RPS13, RPS21, RPS23, RPS19, RPS18, RPS15, RPS17, RPS20, RPS16
Column: 44161_2025_722_MOESM12_ESM.xlsx-ED5b-Unnamed_2

Paper: PMC12520978
